Paper: PMC13713457
Gene lists read by software from the paper's tables and supplementary files (Rummagene). Names were converted to human gene symbols, whatever the organism studied; row order is not kept.

Column: DataSheet1.pdf-1-Unnamed_0
Genes (8): RPS13, RPS15, RPS16, RPS17, RPS18, RPS19, RPS20, RPS21

Column: DataSheet1.pdf-2-S22
Genes (8): FAU, RPS23, RPS24, RPS25, RPS26, RPS27, RPS28, RPS29
